Paper: PMC7203742
Source: Rummagene, which extracts columns of genes from supplementary tables. Genes are given as human symbols even where the study used another organism, and not in the table's order.

Column: Table_2.XLSX-Table_S2-Supplementary_Table_2_Differentially_expressed_genes_in_primary_PTC_of_patients_with_recurrence_in_the_follow-up_compared_to_those_with_favorable_clinical_outcome
Caption: differentially expressed genes (17 less and 44 more expressed in PTC-RE compared to PTC-FCO) (**Table S2**)  Click here for additional data file
Genes (61): APOA1, APOLD1, CCL25, CFAP126, CFAP74, CHEK1, CLMP, CPS1, CSRNP1, DAPL1, DDIT4, DLGAP5, DRC2, EIF5, ELMO1, EXO1, F2RL2, F2RL3, F3, FLRT1, FOXA2, FOXP2, GADD45B, GAS2L3, GNA14, GOLGA6L6, GPR83, GRIK4, HGD, IPCEF1, IQCH, JSRP1, JUNB, JUND, KCNE4, KCNJ1, KLF6, MRO, NR4A3, PCDH7, PER1, PNPLA3, PPP1R15A, PPP1R3C, PRUNE2, RAG2, RHOB, S1PR1, SELENOV, SERPIND1, SERTAD3, SH2D6, SLC22A4, SLC2A4, TAL1, TSC22D3, WEE1, ZBTB16, ZFP36, ZNF730, ZNF850
